Paper: PMC11555892
Source: Rummagene, which extracts columns of genes from supplementary tables. Genes are given as human symbols even where the study used another organism, and not in the table's order.

Column: 40168_2024_1937_MOESM2_ESM.xlsx-Table_S3-Unnamed_10
Genes (8): CD99 CDH13 CDH4 EPG5 RDH12 RNF220 TSPAN9 UGGT2

Column: 40168_2024_1937_MOESM2_ESM.xlsx-Table_S6-Unnamed_10
Genes (24): ADAMTS17 ANKRD26 CACNA1C CASS4 CCDC51 CCSER1 COBL DIAPH3 GBP6 GRIA4 HHIP LRP4 LRRC8B LRRC8C PACRG PHOX2B PLXNB1 RFTN1 SHISA5 SLC30A9 SOX5 TMEM33 TSPAN11 ZFP90

Column: 40168_2024_1937_MOESM2_ESM.xlsx-Table_S8-Unnamed_10
Genes (8): ARHGAP44 ERC1 HHIP KCNJ12 MYOM2 RTN1 SLC30A9 TMEM33

Column: 40168_2024_1937_MOESM2_ESM.xlsx-Table_S10-Unnamed_10
Genes (9): C4A DTYMK EDN3 MANBAL MROH8 SHC3 SLC60A2 UTP15 ZNF831
